Paper: PMC12647292
Source: Rummagene, which extracts columns of genes from supplementary tables. Genes are given as human symbols even where the study used another organism, and not in the table's order.

Column: 10875_2025_Article_1957.nxml-Table_2-GENES
Genes (30): CXCL10, CXCL9, DDX60, EPSTI1, GBP1, HERC5, HERC6, IFI27, IFI44, IFI44L, IFI6, IFIT1, IFIT2, IFIT3, IFIT5, ISG15, LAMP3, LY6E, MX1, OAS1, OAS2, OAS3, OASL, RSAD2, RTP4, SIGLEC1, SOCS1, SPATS2L, STAT1, USP18
